Paper: PMC12021041 (part 5 of 8)
Gene lists read by software from the paper's tables and supplementary files (Rummagene). Names were converted to human gene symbols, whatever the organism studied; row order is not kept.

Column: ADVS-12-2413819-s001.xlsx-PBMC-gene
Genes (2050): GADD45B, AFTPH, LRP10, KCNE3, RBM33, RAB3GAP1, DGKA, AFF1, NOD2, RC3H1, CYTH1, SLC15A4, OSCAR, NOL7, STT3B, ENG, ADIPOR1, TNIK, SMIM10L1, AFF4, SRSF5, RPS10, GMFG, LEF1, ATP6V1D, ANAPC16, PDE7A, SORL1, CAST, IRAK3, OSTC, TLCD1, PLEC, PLCB2, DTX2, GMPPB, NUDT21, NCR3, SSR1, CKAP4, ECPAS, SH3PXD2B, OAS2, C6orf62, DDX6, GZMA, BZW1, TRAF3IP3, CYP27A1, MKNK1, SFT2D2, RING1, MFSD12, SLC11A1, GRK5, DEAF1, BHLHE40, RPS14, PDCD6IP, SOCS1, PLCG2, SGK1, UFD1, SNF8, SP100, MED13L, RBM23, CTSW, LMTK2, NMI, IL12RB2, PIK3CB, TTC13, RER1, FYN, ASXL2, ZMYND8, SEC11A, ANO6, KLHL8, NELFCD, PSME1, ITGAM, GRAMD2B, AKT3, ADISSP, CFP, RAN, ZFYVE16, DUSP10, CALM1, RIC1, DOCK9, CBX3, CXCL16, STIM2, CLK4, REEP3, IL13RA1, CHID1, ITGB1, VPS13D, RAB2A, HVCN1, CHST11, HMGXB3, FAM220A, FBXL5, PTPRJ, BLVRA, BANK1, CLIC4, IPCEF1, EIF3M, RAB35, PELI1, CXCR6, CARD11, MMP9, DAGLB, DPYD, CSNK1A1, TRAT1, FLOT1, VSIR, TMEM60, SRP19, BCL6, CIB1, SERPINB8, CD47, HBP1, CD19, EMP3, SDCCAG8, PPP4R1, IKZF1, WWOX, TEX14, WDR74, TMC6, JMJD1C, DENND5A, USP16, FCRL1, DPM3, RAD18, POP5, ICOS, DNMT1, RNF213, RALGPS2, BCL3, IER3IP1, RBCK1, CORO1A, VMP1, EIF2AK3, YY1, MOGAT1, H2AJ, RPL27, SAMD9, CD22, DERA, NFIL3, CLCC1, SNRPB2, ATAD2B, TOP2A, PTPN1, RASSF1, SNAI1, USO1, SEC62, PTK2B, UBE2F, PHF10, CD84, SLBP, RAB5C, MMP8, UBLCP1, RPS6KB1, CD160, PLXDC2, BTG1, CERS2, SLC38A10, TRPS1, CYB561A3, SYTL2, CCDC146, RABGGTB, TFEB, PRAM1, NAA10, PRCP, HTATSF1, MTPN, BCL11A, PSMA7, NUDT5, MAD2L2, GSK3B, CDK13, PLEKHM2, SLC2A9, MAP3K1, RASA2, ATG16L2, SBNO1, CNDP2, CAPZA1, HSPH1, IPO9, SRSF3, NAGA, SIL1, MAFG, FLNB, IFNGR1, UBE2D1, DBNL, BPI, TG, UBE2D2, NUP205, SYPL1, IRF7, AP2S1, PSIP1, ZBTB38, SMAP2, MRPS6, ANTXR2, PTP4A2, NUGGC, LCP2, RNF34, TXNDC17, IL18RAP, RNF144A, ATP13A2, RHBDD2, NME2, MGAT5, GINM1, MYO9A, TBK1, VASP, LMAN1, NLRP12, MEGF9, SPARC, ARHGEF18, STK17B, TBC1D17, PSMB6, RALA, RAB32, CCT2, PRKCD, EIF4A1, RSL1D1, LMO4, CNBP, ARHGAP26, PPP1R10, MIER1, HSPA4, SRRT, TMEM131, PTPRCAP, ATP6V1H, ACP5, GNL3, ELP4, VAV3, MYLIP, ENO1, TCF3, CARHSP1, CD81, KDM3A, COX5B, MAPK13, ELL2, EIF4G3, SCAF11, LCK, PTGER4, PER1, CCDC50, ALG5, EBF1, TPP2, YJEFN3, HIF1A, GADD45A, SRI, PLXNC1, DOCK10, DAPK1, SAP30, ST3GAL5, ITSN2, ERBIN, ARF6, SEC61G, RPS2, HEBP1, UFC1, FRYL, KIF23, MYO1E, SDK1, GPATCH11, SCN8A, SDCBP, SYTL3, GFM1, JAK2, PINK1, SHANK2, STIM1, TKT, UTRN, ASCC3, MFF, IRF5, TMEM156, EML4, NFE2L2, SUCO, PTGDR, CCR2, CLN3, ARL4A, HPRT1, PPP2CB, BTAF1, RPL13A, CKB, ANKRD10, CNIH1, MYH9, ZNF217, B4GALT5, CCT7, BRD4, BLVRB, ZSWIM6, UPF2, WDFY3, PRR13, VDAC1, SMOX, GNB1, ALDOA, CREBRF, MED10, PPP1CB, EVI2B, TBC1D5, TMCC1, KPNB1, ARGLU1, PRRC2C, GPHN, HDAC9, YWHAH, PXK, HNRNPM, MMP25, NPL, KLF12, TPX2, TAB2, IL10RA, KBTBD11, RNF149, KIAA0232, PAM, KCTD12, ACTN1, HNRNPUL1, SH3KBP1, AUH, ANKRD13C, SIK1, NCAPG2, SFMBT2, WASF2, CXCL8, MAP3K8, ASXL1, SELL, ZCCHC17, SMURF1, SLC1A5, PYCARD, TRABD, KLF7, CCNG2, ITSN1, CNIH4, TIMP2, PARP9, MYL12A, HEXIM1, FAM120A, MYO5A, MEA1, TTC19, XPO6, DICER1, SPTBN1, TUBA1B, WDR82, PYURF, C9orf72, HSP90B1, AARSD1, KTN1, EEF1B2, TMBIM4, SLC25A36, CD63, ISCA1, PTPN2, LGALS3, VPS54, LMAN2, NADK, MARCHF3, EGLN3, LY6E, GPCPD1, ARHGEF3, RPL7, KPNA4, CD74, ZDHHC14, CD3G, SNRK, SRRM1, BCL2, RSBN1L, QKI, SETX, CCDC6, INTS15, GDI2, SOCS2, ARL4C, CHST15, COPS5, SLC2A6, NDUFB8, AFF3, PSMB7, SNX9, EIF4G1, CLEC17A, DDX42, ARHGAP15, RPLP2, ATP6V1C1, CAMK4, EIF5B, GSAP, NR4A1, RAD23A, SLC4A7, NUAK2, PHF20, ARPP19, HDDC2, ATP5IF1, EPB41, CD247, NCF4, TRIB1, CWH43, PRPF19, SF3A3, LACTB, RILPL2, PPP4R3A, HSPE1, LITAF, STX2, ATP2B1, SCFD1, FKBP5, EOMES, PDCD6, MCPH1, IL1R2, CFAP36, MRPS23, OSTF1, ELF2, UBN1, CHD2, CD226, SQOR, VPS13C, IL23R, PRELID1, CALR, RPS6KC1, AKT1, B4GALT4, PARP14, GRB2, AAK1, PRXL2B, FNBP1, ANP32E, MRPS24, NPC1, TNFRSF25, AK2, RCSD1, MRTFA, REV3L, DOCK8, ANXA6, MRPL57, PTPN4, ATOSA, HNRNPC, CNN2, IFRD1, CBLB, LEPROTL1, CNPY3, CXXC1, PTPN18, DENND1B, RAB31, HELZ, PLEKHO1, IRF1, ALDH2, STXBP5, SLC61A1, STMN1, STK24, GABARAP, AKAP8L, ATP5F1C, USP34, CD6, NUTF2, NPC2, TRPM2, STAT3, RCC2, ITGAL, ABCA1, CAND1, S100A4, SNRNP70, KCNJ15, PPP4R2, KLRF1, DDX3X, PIKFYVE, RPS16, MAP4K4, RPL26, EGLN1, RAB20, SKP1, PIM3, MECR, UVRAG, CANX, ARHGEF1, ACO1, REL, NLRC5, GCNT3, NDRG1, PSTPIP2, TRA2B, GAS7, FBXO31, MAFF, IPMK, RORA, TXNL1, RNASEH2B, ZBED4, NUP98, VIM, CTSA, RPS6, ITPRIPL1, MBNL3, ARPC4, MS4A1, OGFRL1, SSRP1, LPGAT1, RHEB, PPP1R12A, CD53, SLPI, HNRNPA2B1, ATG7, RB1CC1, TREM1, RPL24, RNF19A, TCEA1, SEL1L3, SCARB2, CNOT7, TGFBI, CYRIA, RASGRP1, CHMP2A, NAV1, TBC1D8, MYCBP2, HADH, ARPC1B, EIF1B, TMEM50B, LY75, CYBA, GNG2, LGALS3BP, TUBB2A, PUM1, ST13, ATP5F1D, ARPC3, CETN3, THOC7, RAB3IP, PAN2, BIN1, AKAP9, CTSS, SIAH2, TRIM28, DOK2, CMTM6, PNISR, UBA52, FCHO2, CCPG1, G0S2, OAZ1, BRD2, BCL7B, NDUFS5, UPP1, FKBP11, ADAP2, AP1B1, ERP29, CCNI, BRD9, URI1, FOSL2, KLF10, FNIP1, IL4R, RNF166, UBAP2L, ATP1B3, FAM193A, CACYBP, RBM39, UBXN4, WDR1, NR4A2, ICAM3, CRYBG1, SYNE2, PSMB10, IFIT2, SLC45A4, SH2D1A, HOOK3, DNAJA1, IFI35, YIPF4, PLBD1, GALNT1, ATP5F1A, C1orf54, SRPK2, SIPA1, HPS3, ADGRE5, RGL2, SIK3, PLD3, LY86, PIAS1, ZBTB16, FUT8, CSF3R, ETS1, NFKBIA, HNRNPR, PGK1, HK3, BANF1, CAMK2D, EHMT1, FOXN3, NDUFA5, ZBTB1, HECA, KIF5B, EIF3K, IGFLR1, PTBP3, HSP90AB1, RUBCNL, TMED10, BCAP31, LGALS1, RPN1, CENATAC, UHRF2, FIS1, PSMB9, SLC2A4RG, PAK1, CDKAL1, OSBPL10, CLTA, HSPA5, RPS9, CDA, MCM3, PRKD3, PPP2R5C, STAMBPL1, MNAT1, ING2, TAF15, USP12, TOB2, CLINT1, BUB1B, EIF4B, LYPLA2, CADPS2, SPATS2L, BARD1, SNX2, TPST2, SERPINB1, HAUS3, FGR, ANKHD1, SNX3, PSME4, TPMT, LSM3, SF3B1, TLR2, RCOR1, ROCK2, DUSP5, ARID5A, MCL1, GLRX5, SOCS3, DIP2A, ADAM8, JUNB, MCM7, PTPN12, CUX1, LIN9, CTNNA1, PRPF3, NAA20, APOBR, YEATS2, DNAJC13, INPP5D, TUBB6, PRDX5, IRF2, DDX5, KAT6B, S100A12, WDFY4, IL27RA, CCDC93, CTBP1, ZBTB10, RAP1B, ESYT3, SNRPB, TMEM147, RSRC2, MXD1, EIF1, UNC93B1, CREG1, ETV6, UBALD2, ZNF296, ANXA7, NRBF2, CD79B, LRCH1, GDI1, DNAJC8, PARP1, UBXN2A, GOLGA4, C8orf89, RB1, PUS7L, RESF1, TPM3, MLLT3, ASPH, CALML5, WDR83OS, ADD1, ATRN, PTPMT1, SLC43A2, HK1, LIMD2, NCF1, CAP1, IQGAP2, RPS7, SF3B3, FKBP2, PTAFR, CNTRL, TLE4, FERMT3, IPO7, N4BP2L1, LAP3, CAB39, DUSP2, TLR1, HNRNPK, OSBPL8, CA12, TMEM50A, RPS20, UBE2E3, CPM, TPD52, GRN, FRMD8, NDUFA1, EMB, RPS23, CORO1B, GGA2, SIRT7, VRK2, NCOR1, TRAFD1, PIK3C2A, PCBP1, CXCL10, SERPINE2, TNFRSF1A, DSTN, VPS37B, SOS2, LTB, SPTY2D1, TBC1D9B, FAM107B, TLR8, NBAS, MATR3, PREX1, ACTR8, ARHGDIB, PNRC1, DKC1, DTWD1, ABHD5, PCMTD1, HDAC7, MAN1C1, SUCLG1, PABPC1, ARF3, HHEX, ENSA, SRSF6, SGK3, CREM, CD8A, SMC2, ZCCHC7, ZC3H10, RPL13, IRS2, DDHD1, RPN2, VNN2, SAP18, S100A6, RGCC, GYG1, GMIP, ADSS2, PIP4K2A, EIF3A, RPL22, TACC1, ATP11B, TERF2IP, COPS9, TLN1, RBBP7, DIAPH3, TMEM59, RPS26, TNFSF13B, PSMD6, BAZ2B, LIG1, HM13, SNRPC, VAMP5, PTP4A1, ADK, APH1A, TGM3, CEP85L, DHRS3, TNFAIP3, RUNX1, SRGN, PUF60, GLCCI1, MSL3, RNF11, RETREG1, SPTLC2, SCAF4, MYC, AHNAK, ALDH1L1, ELK4, FGL2, G2E3, CRELD2, ATP5MC3, PFKFB3, DDX60L, SERINC3, B3GLCT, KNL1, MGAT4A, EVL, GPX4, EIF3D, FRY, HNRNPH3, RPL36, UBA6, MAF, DDX24, TXK, GOLIM4, ERCC6L2, TOP1, FIBP, MAP1S, CD38, EIF3I, DBN1, DOCK5, SNAP23, UNC13B, SENP7, ARL6IP5, ASAP1, RPL37, PPP2R1B, JARID2, CDK17, NR4A3, RPL36A, CLK1, EMC6, SLC49A4, RIN3, RUNX2, KCTD11, LRBA, PPA1, RPL15, FNDC3B, TMBIM6, LAMP1, NFAT5, TSPO, CCNE1, JUND, ZZEF1, TOPBP1, EEF1G, CAT, NCK1, PRKCH, JAK1, INPP4B, CHPT1, RNF125, SEC24A, USP8, TSNARE1, CSF1R, SMS, SETD5, HNRNPA1, PTTG1IP, UBE2H, RIGI, MEF2C, NUCLEOLIN, RBPJ, NAPSA, ITGAX, P2RX5, NIBAN1, CPT1A, CD82, PPP1R3B, SFPQ, WDR43, NCF2, SQSTM1, NEK7, SARNP, RPL6, N4BP1, CAPN2, LYST, SULT1C4, GSTO1, AKR1A1, RPL4, RASGRP2, TPT1, IL18, THYN1, EFCAB8, CDC37, SKIL, SMC4, EGR1, RPS5, FES, MAP2K1, ULK2, MAEA, SMPDL3A, MBP, VPS26A, MYO9B, FGD2, RPS11, COX17, MAN1A1, TLK1, UNC119, APP, ADAM17, TMED5, DAZAP2, ATP13A3, SGO2, ITGAE, SEC23B, ING1, SLC23A1, SLC44A1, SNRPF, MSN, ZC3HAV1, ANXA1, DNAJC3, TLR7, PSMB8, REEP5, CHD8, TMEM165, COTL1, STX7, CD7, IGF2R, VAV1, MYOF, F2R, FBL, PDIA6, ATP5PD, CNOT6L, PRKDC, SLC39A10, RPS13, MYO1G, ARFGEF1, TLE5, SUB1, AP2M1, SLC25A5, PDE4D, ARID1B, THADA, ATP6AP2, AP2A2, NGDN, CLCN7, IST1, C19orf53, HIPK2, RTN3, EHD1, UBXN6, ATP1A1, STRN3, SLC25A28, MCTP1, GCSH, DDIT4, RGS2, NSMCE2, NDUFV2, STAT2, PLSCR1, IFI30, STAT1, ETHE1, INPP5F, ITGA4, PHACTR2, PIK3CD, VAMP8, EHBP1L1, BNIP3L, MYSM1, CDC42, POLA2, NASP, ZDHHC7, PNN, DCSTAMP, PTGES3, CDC5L, MLLT6, TAF1D, PLEK, CNOT8, GSDMD, BMP2K, KLRG1, DUSP6, FUCA1, PIK3R1, MTSS1, NCOR2, SGPL1, HNRNPD, ARLN, CAPNS1, RBM22, H2AZ2, RNF13, GMPR, MAN2A1, SLC30A7, AIF1, DDX21, PIK3CA, SSR2, PPP1CC, RPS6KA1, CYBC1, ITM2C, PIM2, PPIG, ISG20, CD96, EVI5, USP1, TSC22D3, CYB5R4, TPCN2, WARS1, MALT1, LDHA, NFKB1, DENND11, SLA, C11orf58, PSTPIP1, PSMD13, BPTF, ARHGAP25, UBR1, EZH2, TRIM24, SPNS1, CYCS, DOCK1, DMXL2, PJA2, PRDM2, TRRAP, HAPSTR1, GLIPR1, EEA1, KPNA1, TRIO, VPS13A, APMAP, GPR171, IRF8, CKAP5, RBM8A, NR3C1, PHYHD1, TPR, SSH2, ACADVL, ABHD17B, RNF167, STAP1, SEPTIN7, SAT1, CXCR4, UBB, SIPA1L1, SEM1, PHAX, SLC16A3, C5AR2, RIOK3, NUP153, IFNGR2, PSME2, GTPBP4, SND1, CCAR1, RAB10, IFI6, ETV3, ARL8B, ADGRE1, BLMH, VCPKMT, PTPRC, VCAN, CD69, CD48, NDEL1, PCMT1, APLP2, GTF2I, ACP3, BRWD1, TMED9, GNB4, LRG1, MORC3, TIPARP, LAMTOR1, EWSR1, EIF4E1B, TUT4, MACO1, MCOLN2, PITPNM1, ANXA4, HERC1, GNAQ, EBAG9, RPS28, RAP2B, GRINA, KHDRBS1, RPL28, POU2F2, TOX4, PYGL, ALMS1, NCAPG, PLEKHA1, LRP1, RNF181, LAMP2, HADHA, CD44, NT5C3A, ZEB2, CDK9, SLC35B2, MYADM, KPNA3, SUPT16H, DUSP1, DNAJA2, MXD4, DDIT3, FRMD4B, DNTTIP2, RIPOR2, STAU1, CEBPZ, STAT4, NCAPD2, COXFA4, ZFYVE9, MAP3K2, CEMIP2, KCTD20, RP2, ERC1, PHACTR1, CITED2, HCK, SESN1, RASAL2, PARP8, ZBED6, PITPNC1, UBXN1, TMEM71, KIF1B, ARPC5, CMPK1, TUBA4A, NLRP3, PDIA3, OSBPL9, RNF145, DNAJC5, CCDC69, BIRC2, SELP, FCMR, TCERG1, CALM2, GRIPAP1, PID1, CERT1, CAMLG, DDB1, FBXL14, PSEN1, ITGB1BP1, FAM111B, HNRNPA0, ATAD2, TASOR, DOCK2, ARID5B, GIMAP8, APAF1, RRM2, IL6R, FOXP1, RPS12, HELB, REV1, COMMD4, RPS27L, CCR5, ZNF326, ALOX5AP, SET, ZBTB18, RPL23, IER2, ZDHHC18, SSBP4, AZIN1, SF3B6, PRKCB, CBX6, ATP5F1B, FAM204A, SLC26A6, RHOH, ARID4B, C1orf162, MACF1, TENT5C, DNASE1L1, ATP5PO, FBXW2, PDHB, IRAK2, UBAP1, HERC3, LIMK2, TPI1, BUD31, YPEL3, MICU2, STK10, GPR183, TASOR2, PBXIP1, CLSPN, ACOD1, RPL35A, SMCHD1, CYLD, TCP11L2, LBR, CRK, LIME1, NT5C2, RRP1B, PCNX1, SELENOF, MAPK14, SRPRA, NBEAL2, GTF3A, FXYD6, ITGB5, PLBD2, EID1, TEC, RELB, CD300LF, BLNK, PSAP, SCAF8, KIF2A, ITK, SLK, SLC23A2, UCP2, PNRC2, PCF11, FYB1, HNRNPDL, ATXN2, CCDC88C, ERP44, TRAF3, PRPF8, TOR3A, KMT2C, SPCS3, FAM117B, ANXA2, NEDD4L, COX5A, DUSP16, IFIT3, TLR4, P4HB, LST1, SLC49A3, IRF4, MGST3, HELLS, TRPM7, NCKAP1L, TALDO1, ATP5PB, RIPK1, DTX3, FKBP3, USP3, B3GNT5, TBC1D2, BRAF, IL1RN, MRPL1, MARCKS, RAPGEF6, EEIG2, TCP1, DNM2, LAMTOR4, SMARCA5, CD3E, TCF7L2, SNRNP200, CCDC59, MARCHF7, MAP3K5, MEF2A, SREBF1, RAP1GDS1, RGS18, RASAL3, IDH1, SHOC2, TOMM20, C5AR1, CDKN2D, RNASEK, HPCAL1, HECTD1, RBM6, R3HDM4, RNF10, PDCD5, EDEM3, PEBP1, AZI2, MDH1, MARF1, ARID4A, CD68, WBP2, TBXAS1, PNPLA2, SDHC, PDCD4, INPP5B, UBE2R2, AP1S2, PAPSS1, CMTM7, KCNJ2, ROMO1, SIN3A, ID2, KMT2E, DCLRE1C, RAB18, PPP1R15A, LAMTOR3, CCT6A, RNF130, OGA, TNFAIP8, ATF7IP, TBC1D14, RASA3, LTA4H, KLHL36, LGMN, IL6ST, BIRC3, ARHGAP45, G3BP1, FNDC3A, CCND2, RABAC1, TBC1D9, PDE3B, CLNK, THAP12, SCO2, MBTPS1, MYO1F, ASCL3, NOP53, CDADC1, PRKAG2, STAT5B, ALDH16A1, SEC24B, RNF40, TBL1XR1, RPL19, NCOA3, SEPTIN6, SLC44A2, KLF6, DEK, TMEM131L, IDH2, YWHAB, SEC63, YWHAQ, MVP, ACAP2, PPP3CA, GIMAP6, SFT2D1, SF3B2, ITCH, RBM26, TENT5A, NOD1, ITPR1, NUB1, CLASP2, MAN1A2, ARRDC2, YTHDF3, DLG1, PGD, ATP6V1A, EPS15, RPL10A, GAPVD1, DDX18, NDUFS8, CCNY, LPCAT2, MSL1, SPAG9, TWF2, NUCKS1, NUMB, EIF3F, KDM7A, SNX10, PHIP, FLCN, CASP6, ELK3, STK38, TRIM13, TIMM17A, UGCG, BAZ1B, CCDC88A, IFITM5, RAB11FIP1, KAT6A, LARP7, CDC14A, ZAP70, KLF3, TAGLN2, VCL, GALNT3, NUP160, CCDC66, EHBP1, ATG3, FNBP4, PICALM, FAM32A, LMNB1, LAPTM4A, MAP4K5, TMEM259, LCORL, USP24, TET2, PPP4R3B, FBXO33, NCSTN, RAC1, DENND3, CD151, RPS19, CHMP3, TMX4, H2AC20, AGPAT2, POLA1, BTF3, SELPLG, HSD17B11, PRKCQ, CORO1C, BIN2, DDX27, SLC7A7, LYN, NLRP1, CSNK1G2, ACADM, XBP1, PTPRE, RBBP6, BCAS2, THBS1, HMOX1, NOP14, FH, ZFP36, TENT2, CPPED1, FAM133B, ARAP1, DEF6, FABP5, OSBPL2, RBM4, SYK, SSR4, TAF7, SSB, FAF1, MMP1, RANBP9, CMTM3, H2AC21, BLTP3B, PCNT, ATP6V0D1, BASP1, ATP6V1B2, RARA, ARPC2, SRSF11, RNASE6, HNRNPF, LAG3, SATB1, SSTR3, CAPZA2, UBR4, MGA, IL15, SWAP70, EXOC5, EP300, FCGRT, C16orf54, TXNDC9, ANKRD44, GZMM, ADD3, KLRB1, BMPR2, KMT2A, SRSF7, CTSZ, MTHFD2L, DENND4A, PLEKHA2, NFKBID, CSRNP1, BRD8, DENND4C, JUN, NFKB2, SH3GLB1, LSM14A, TIAM1, NOP58, MYL6, DPP6, BTG3, NDUFC2, MBOAT7, NUP88, NPTN, NUDC, CTSB, TRIP12, BLTP1, STK39, SF1, RBMS1, SEC61B, CLTC, HSPA8, ACTN4, RAB24, CENPX, SNRPD3, BCL2L11, MAFB, HMGB2, TNFRSF1B, HDLBP, PCGF5, MESD, TRAF7, PLCL2, INPPL1, SMAD2, ABTB1, ARPC5L, HSBP1, G3BP2, ZC3H15, EIF2AK2, RPL9, MICOS10, HDHD3, COP1, FLNA, PPP1R18, ARG2, SEC11C, CD83, NSD2, PLAC8, SPG7, CALM3, RAB8B, EXOSC9, PKM, DBF4, COG1, CEP128, BEST1, LAMTOR2, RAPGEF2, CTSD, NFKBIZ, UBL5, TXNDC5, ETFB, MCM6, LONRF3, CHD9, TWF1, NR1D2, SLC20A1, TRAPPC10, PLIN2, ACTR2, RRM1, SAMHD1, DIPK1A, ATIC, CD9, CREB1, B4GALT1, SARS1, ANXA5, HSPA9, CLEC2B, MARCHF6, CTNNB1, QDPR, PRF1, PSMC3, ALDH5A1, FLII, BUB1, SRSF10, MNDA, PSPC1, SLC30A1, GLS, RPL29, CYBB, ERH, SPTAN1, PDK1, HEXB, RAD21, PPP1CA, TMEM154, EIF4E3, OAT, CLEC7A, IFI44, EHMT2, LCP1, NAMPT, HSP90AA1, RFTN1, TRIM59, STAT6, GLA, LDLRAD4, CLIC1, SEC24D, NKG7, PDLIM2, ACSL4, STK17A, USP15, PFDN5, ATP6V1G1, GMDS, ALDH3A2, HSD11B1, AIP, C9orf78, MPZL3, SON, GSN, PDPK1, ARAP2, NDUFS2, BMAL1, KARS1, HCLS1, SPAG5, UQCRC1, IL7R, TMCO1, DEGS1, UBE2E2, MYO5C, MAPRE1, CD86, AGA, CD2AP, ABCA6, IER5, SLC12A9, MKRN1, GNA15, FOS, ZMAT2, MRPL52, PARK7, CENPF, RNF122, WASHC4, SH3BP2, SEPTIN1, SKAP2, CAPZB, FBXO11, AP3B1, CENPC, KDM1B, ETS2, RALGAPA2, PHC3, FAM13B, CCNL1, JPT1, BUD23, MACROH2A1, RGS1, IER3, LEMD3, KLHL2, PSMB5, PHTF2, PLK3, KIF20B, SKAP1, ZNF827, XPA, IRF9, DOCK11, CHN2, RRBP1, RALB, TNFSF13, GLRX3, CMIP, GAB2, KDM5B, GATA3, TAGAP, EEF1A1, DGKZ, NAP1L1, EVI2A, FAM43A, CLIP1, CASP8, DIAPH1, GSPT1, EEF1D, GPAT3, JCHAIN, POR, DCAF11, NDUFS6, TMEM140, FCF1, ARHGAP30, TC2N, NSF, FGD3, PCYT1A, IVNS1ABP, TMEM120A, SPI1, TCIRG1, PMPCB, CSNK1G3, HSPB1, EZR, TMEM123, AOAH, COQ10B, TUT7, SEC61A1, PPP3CC, TBC1D23, STOML2, DYNLT1, ATP2B4, CTCF, LAPTM5, XRN1, RIT1, DNAJC2, THRAP3, CTSH, CCT4, HNRNPUL2, PIM1, CD2, CHD3, SUPT4H1, SPMIP1, HLA-DMA, IL10RB, SEPTIN9, NOP56, TGFBR1, UMAD1, PRPF6, NFKBIE, COX4I1, SERBP1, KRTCAP2, RAB1A, PTPN11, CD3D, PDZD8, ATP2A2, S1PR4, WASHC5, ZYX, PA2G4, HLA-DMB, KIAA0040, RPL12, THUMPD3, XPC, RNPS1, UBR5, NDUFB4, VAPA, PNMA2, OSM, GLUL, TIFA, HLA-DQB2
